Paper: PMC6534632
Source: Rummagene, which extracts columns of genes from supplementary tables. Genes are given as human symbols even where the study used another organism, and not in the table's order.

Column: 41398_2019_490_MOESM1_ESM.docx-3-Supplementary_table_2_primer_sequence_for_qPCR_analysis; 41398_2019_490_MOESM1_ESM.docx-3-Supplementary_table_2_primer_sequence_for_qPCR_analysis_5
Caption: Paraffin (control N = **1**)  Supplementary Material
Genes (13): AIF1 CD163 CD68 CX3CR1 GAPDH HLA-DRA IL1B IL6 ITGAM MRC1 P2RY12 SDHA TMEM119

Column: 41398_2019_490_MOESM1_ESM.docx-5-Unnamed_2; 41398_2019_490_MOESM1_ESM.docx-8-
Caption: Paraffin (control N = **1**)  Supplementary Material
Genes (11): AIF1 CD163 CD68 CX3CR1 HLA-DRA IL1B IL6 ITGAM MRC1 P2RY12 TMEM119

Column: 41398_2019_490_MOESM1_ESM.docx-6-Unnamed_2
Caption: Paraffin (control N = **1**)  Supplementary Material
Genes (5): CX3CR1 IL1B IL6 PTPRC TNF

Column: 41398_2019_490_MOESM1_ESM.docx-7-Supplementary_table_5_geomean_fluorescent_intensity_geoMFI_of_isolated_microglia
Caption: Paraffin (control N = **1**)  Supplementary Material
Genes (10): CD14 CD163 CD200R1 CD40 CD83 CD86 CX3CR1 FCGR1A MRC1 PTPRC
